Paper: PMC10761883
Source: Rummagene, which extracts columns of genes from supplementary tables. Genes are given as human symbols even where the study used another organism, and not in the table's order.

Column: 41598_2023_50954_MOESM1_ESM.docx-0-Gene_symbol
Caption: (Fig. 2D,E). The basic information of common DEGs has been summarized in Supplementary Table **S1**  Supplementary Information
Genes (251): ABCD2, ABHD12B, ABLIM3, ACSS1, ADAM9, ADAMTS6, ADAMTSL5, ADGRG5, ADM, AIF1L, ALDH1L2, ALDH3B2, ANGPTL4, ANKRD31, APBA1, APOC1, ARHGEF19, ARRDC4, ARSJ, ATP8B3, ATRNL1, B3GNT2, BHLHE40, BMPR1B, BNIP3, C11orf87, C2orf72, C7, CACNA2D2, CALB2, CARD9, CASQ1, CASQ2, CAVIN4, CCBE1, CCDC158, CCDC80, CCN3, CD4, CDH26, CDH8, CDKN1A, CEP126, CHST2, CILP, CKMT1A, CKMT1B, CLDN1, COL12A1, COL25A1, COL9A2, COXFA4L2, CPA4, CPZ, CRABP2, CRYAB, CRYM, CSRNP1, CTXN1, CTXND1, CYB5R1, CYBB, CYP1A1, CYP4V2, CYP51A1, CYSLTR1, DBI, DEPTOR, DHCR7, DIPK2A, DKK1, DLG2, DMGDH, DPYD, DUOX2, EML1, ENO2, EPB41L4B, ESRP1, EXOC3L4, FAM107A, FAM153A, FAM162A, FAM43A, FAM89A, FBLN2, FBXO32, FDPS, FHL1, FILIP1L, FOS, FUT3, GALK1, GCNT4, GFRA1, GP1BA, GRAP2, GRIN2A, HAS2, HILPDA, HK2, HLA-F, HMGCR, HS6ST3, HSPB6, IDI1, INHBA, IQGAP2, JAML, JUN, KCNJ2, KCNJ5, KCNK6, KRT19, KRT5, KRT80, KY, L3MBTL4, LDHA, LOC107985303, LRATD1, LRP1B, LRRC15, LSAMP, LURAP1L, LYZ, MACROD2, MB, MDK, MELTF, MICAL1, MNMIP1, MRAP2, MSMO1, MT1G, MTHFD2, MYH11, MYH3, NDRG1, NELL2, NFE2L3, NGF, NIPAL4, NMB, NPB, NR3C2, NR4A3, NRG1, NXPH4, P2RX7, PADI2, PAK3, PCDH17, PCDH20, PCOLCE2, PDE11A, PDE9A, PFKFB3, PFKFB4, PGF, PGK1, PGR, PHF24, PLA2G3, PLAC9, PLCD1, PLEKHD1, PLEKHG4B, PLIN5, PMEL, PMFBP1, PNCK, PPARD, PPARG, PPP1R1A, PRODH, PRSS3, PTPRE, QSOX1, RAB32, RBM43, RELL2, RET, RIMS3, RXRG, SAXO1, SCARB1, SCD, SCN7A, SCN8A, SCUBE3, SEL1L3, SERPINA5, SERPINE1, SESN2, SESN3, SFRP2, SGMS2, SH3BGRL3, SLC1A2, SLC27A6, SLC28A3, SLC2A1, SLC4A8, SLC7A8, SLITRK4, SMIM22, SORCS2, SOX5, SPINK5, SPOCK2, SPTBN5, SQLE, STRA6, SYNE4, SYNPO2L, SYT12, TBX18, TENM1, TENT5B, TGFBR3, THBS4, TIPE2, TM4SF1, TMEM121B, TMEM178B, TMEM229B, TMEM40, TNFRSF11B, TNFRSF12A, TNNT3, TPBG, TRIB3, TRIL, TRIM9, TUBA4A, TXNIP, USH2A, USP43, VASH2, VEGFA, VEGFD, YPEL4, ZMAT1, ZNF208, ZNF215, ZNF385B, ZNF395, ZNF467, ZNF536, ZSWIM5
